Paper: PMC7442680
Source: Rummagene, which extracts columns of genes from supplementary tables. Genes are given as human symbols even where the study used another organism, and not in the table's order.

Column: v1.xml-Table_2-Gene
Genes (18): ANGPTL4 APOA4 APOA5 APOB APOC3 APOH BCAM CBLC CD300LG CELSR2 HNF4A LIPG LPA LPL MAP1A MYBPHL PCSK9 SMC5
